Source: Rummagene, which extracts columns of genes from supplementary tables. Genes are given as human symbols even where the study used another organism, and not in the table's order.

Genes (5): DDIT3 PPP1R15A GADD45G BBC3 SIRT1
Column: oncotarget-08-101707.nxml--Gene_fold_change_in_DNA_damage

Genes (5): CDKN1A DDIT3 RNF168 SIRT1 PPP1R15A
Column: oncotarget-08-101707.nxml--Gene_fold_change_in_DNA_repair

Genes (14): OGG1 EXO1 XRCC2 CCNO UNG TOP3A APEX2 RAD23A MLH3 PARP2 RAD21 BRCA2 ERCC2 TDG
Column: oncotarget-08-101707.nxml--Unnamed_5

Genes (11): MSH5 RAD51 RAD51D RAD54L BRCA1 NEIL2 RAD21 RAD51C FEN1 MGMT XAB2
Column: oncotarget-08-101707.nxml--Unnamed_6

Genes (10): NEIL3 ATXN3 FEN1 POLL LIG4 RAD51 PARP2 NTHL1 SLK TOP3A
Column: oncotarget-08-101707.nxml--Unnamed_7

Genes (10): RAD54L RAD51D RAD18 XRCC2 NEIL3 LIG3 RAD51C MMS19 CCNO POLD3
Column: oncotarget-08-101707.nxml--Unnamed_8

Paper: PMC5731908
